Paper: PMC10645821
Gene lists read by software from the paper's tables and supplementary files (Rummagene). Names were converted to human gene symbols, whatever the organism studied; row order is not kept.

Column: 41467_2023_43256_MOESM6_ESM.xlsx-Figure_3D-Figure_3D_List_of_kidney_SVG
Caption: Source Data
Genes (268): ACAT1 ACSM2A ACSM2B ACTA2 AK4 ALB ALDOB AMACR AMN ANK2 ANPEP AOC1 APOC1 APOE AQP1 AQP2 ARHGDIB ARLN ASS1 ATP1B1 ATP5F1C ATP5F1D ATP5MC3 ATP5MJ ATP5PB ATP5PO ATP6V0B BBOX1 BHMT BHMT2 BTF3 C12orf57 C1QA C1QB C1QC C3 C7 CA12 CA2 CALD1 CAPZB CCDC80 CCL2 CCN2 CCNL2 CD99 CDC42 CDH16 CFB CFI CGNL1 CIB1 CKB CLDN2 CLIC5 CLTRN CLU CMBL CNDP2 COL1A1 COL1A2 COL3A1 COMMD6 COX6A1 COX6B1 COX6C COX7A2 COX7B CRIP1 CRYAB CTSA CTSC CTSH CUBN CXCL14 CYB5A CYCS DEFB1 ECHS1 EEF1B2 EGFL7 EMC10 ENPEP FAM151A FAM20A FAU FCGR3A FCGRT FN1 FXYD2 FXYD4 GALNT11 GATM GDA GHITM GPX3 GRN GSN GTF2I GUK1 HADH HIGD2A HLA-DMB HLA-DPA1 HLA-DQB1 HNRNPH1 HSPE1 HTRA1 IDH2 IFI27 IFI30 IGFBP2 IGFBP5 INTS1 ITGB6 IVNS1ABP JCHAIN JUND KCNJ15 KHK KL KRT18 KRT19 KRT8 LAMB2 LAPTM5 LCN2 LRP2 LTF LYZ MGST1 MGST3 MIOX MME MMP7 MRFAP1 MRPL41 MT1F MT1G MT1H MUC1 MUC20 MZB1 NAP1L1 NAT8 NDUFA1 NDUFB1 NDUFV1 NOX4 NPHS2 NPNT OGDHL OLFM4 OST4 PAH PAX8 PCK1 PCSK1N PDZK1 PDZK1IP1 PEPD PGRMC1 PIGR PLCG2 PLTP PLXNB1 PODXL POSTN PRODH2 PRSS23 PSME2 PTGDS PTH1R RAB11FIP3 RABAC1 RASD1 RASSF4 RBX1 RGS5 RHOB RNF213 ROMO1 RPL10A RPL23 RPL23A RPL24 RPL26 RPL27 RPL30 RPL31 RPL34 RPL36A RPL37 RPL37A RPL38 RPS10 RPS21 RPS24 RPS25 RPS26 RPS29 S100A2 S100A4 SAA1 SBNO2 SCAND1 SDC1 SERPINA3 SERPINF1 SFRP1 SHMT1 SLC12A1 SLC12A3 SLC13A1 SLC13A3 SLC16A9 SLC22A12 SLC22A6 SLC22A8 SLC25A5 SLC34A1 SLC3A1 SLC47A2 SLC4A4 SLC5A12 SLC5A2 SLC6A19 SLC7A8 SLPI SMIM24 SOD2 SPG7 SPINK1 SPP1 SRSF2 STAB1 STAT1 STAT2 SUCLG1 TACSTD2 TAGLN TAPBP TGFBR2 TGM2 THBS1 THBS2 THY1 TIMP3 TMA7 TMEM176B TMT1A TNFRSF14 TOMM7 TPM2 TPP1 TRMT112 TYMP UGT2B7 UMOD UNC5CL UQCRC1 UQCRQ VIM VMP1 WDR6 XBP1 XRCC6 YWHAQ

Column: 41467_2023_43256_MOESM6_ESM.xlsx-Figure_5A-Figure_5A_List_of_RA_SVGs
Caption: Source Data
Genes (1317): A2M ABCC3 ABCF1 ABHD12 ABI3BP ACADVL ACOT13 ACP2 ACP5 ACTB ACTG1 ACTN4 ACTR1A ACTR2 ACTR3 ADA2 ADAP2 ADAR ADD1 ADIRF AEBP1 AGTRAP AHNAK AIF1 AIP AKAP13 AKAP9 AKNA AKR1A1 AKR1B1 ALDH1A3 ALDH2 ALDOA ALOX5AP ANKH ANKRD11 ANKRD12 ANKRD17 ANP32B ANPEP ANXA1 ANXA11 ANXA2 ANXA6 AOAH AP1B1 AP1S2 AP2A2 AP2B1 AP2M1 AP2S1 APLP2 APOBEC3C APOC1 APOE APOL1 APOL2 APOL3 APOL6 APP APRT AQP1 ARAP1 ARF1 ARGLU1 ARHGAP30 ARHGAP45 ARHGDIA ARHGDIB ARHGEF1 ARHGEF2 ARID5A ARL6IP4 ARL6IP5 ARLN ARPC1B ARPC2 ARPC3 ARPC4 ARPC5 ARRB2 ASAH1 ASS1 ATF4 ATM ATOX1 ATP1A1 ATP2A3 ATP5F1A ATP5F1B ATP5F1D ATP5F1E ATP5MC2 ATP5ME ATP5MG ATP5MJ ATP5MK ATP5PF ATP5PO ATP6AP1 ATP6AP2 ATP6V0B ATP6V0D1 ATP6V0E1 ATP6V1B2 ATP6V1F ATRX ATXN2L AUP1 AURKAIP1 B2M BASP1 BBLN BCAP31 BCAT1 BEST1 BGN BIRC3 BLOC1S1 BMP2K BOLA2B BPTF BRD2 BRD4 BRI3 BSG BST2 BTF3 BTG1 BTN3A2 C11orf58 C12orf57 C19orf53 C1QA C1QB C1QC C1R C1S C1orf122 C1orf162 C1orf54 C2 C3 C3AR1 C4B C6orf62 CALM1 CALM2 CALR CANX CAP1 CAPG CAPN2 CAPNS1 CAPRIN1 CAPZA2 CAPZB CASP4 CAST CAVIN1 CBX6 CCDC152 CCDC80 CCL19 CCL2 CCL21 CCL5 CCN2 CCN5 CCND1 CCND2 CCNI CD14 CD151 CD163 CD2 CD248 CD27 CD37 CD3D CD3E CD4 CD40 CD44 CD46 CD47 CD48 CD52 CD53 CD59 CD6 CD63 CD68 CD74 CD79A CD79B CD81 CD82 CD84 CD99 CDC37 CDC42 CDK5RAP3 CDV3 CEBPA CEP350 CFB CFD CFH CFL1 CFLAR CHCHD10 CHCHD2 CHD4 CHI3L1 CHI3L2 CHID1 CHLSN CHMP2A CHMP3 CHPF CHPF2 CIB1 CIITA CIRBP CKB CLCN7 CLIC1 CLIC4 CLSTN1 CLTA CLTC CLU CMIP CMKLR1 CMTM3 CMTM6 CNBP CNN2 CNOT1 CNPY2 COL14A1 COL18A1 COL1A1 COL1A2 COL3A1 COL4A1 COL4A2 COL5A2 COL6A1 COL6A2 COL6A3 COLEC12 COLGALT1 COMMD6 COPA COPE COPS9 COPZ1 CORO1A CORO7 COTL1 COX4I1 COX5B COX6B1 COX6C COX7A2 COX7B COX7C COX8A COXFA4 COXFA4L2 CP CPVL CREBL2 CREG1 CRLF1 CRTAC1 CRTAP CSDE1 CSF1R CSK CSN1S1 CSNK1A1 CST3 CSTB CTBP1 CTDNEP1 CTDSP1 CTNNA1 CTNND1 CTSA CTSB CTSC CTSD CTSH CTSK CTSL CTSS CTSZ CUTA CUX1 CXCL12 CXCL13 CXCL9 CXCR4 CXXC5 CYB561A3 CYB5R3 CYBA CYBB CYBC1 CYBRD1 CYC1 CYP1B1 CYTH1 CYTH4 DAB2 DAZAP2 DBI DBNL DCAF7 DCN DDB1 DDOST DDX17 DDX24 DDX5 DDX6 DEF6 DEK DENND2D DENR DERL3 DIAPH1 DNAJB1 DNAJB11 DNAJC5 DNASE2 DOK2 DOK3 DPP7 DPYSL2 DPYSL3 DST DSTN DYNC1H1 DYNC1LI2 DYNLL2 DYNLRB1 ECM1 EDF1 EEF1A1 EEF1B2 EEF1D EEF2 EFEMP1 EFEMP2 EFHD2 EGLN2 EHBP1L1 EHD1 EHD4 EIF1 EIF3B EIF3C EIF3D EIF3E EIF3F EIF3G EIF3H EIF3K EIF3L EIF4A1 EIF4A2 EIF4B EIF4G1 EIF4G2 EIF5 EIF5A EIF5AL1 EIF5B ELOB ELOVL1 EMC10 EMILIN1 EMP3 ENAH ENG ENO1 ENSA EPB41L2 EPHX1 ERGIC1 ERGIC3 ERH ERP29 ERRFI1 ETF1 ETFB ETS1 EVL EZR F13A1 FAM111A FAM120A FAM20A FAM20C FAM50A FAM53B FAU FBL FBLN1 FBN1 FBXW5 FCER1G FCGR1A FCGR2A FCGR3A FCGR3B FCGRT FERMT3 FKBP10 FKBP1A FKBP2 FKBP8 FLNA FLOT2 FMNL1 FN1 FNBP1 FOLR2 FOXN3 FOXP1 FSTL1 FTH1 FTL FUS FXYD5 FYB1 GAA GADD45GIP1 GAPDH GAS6 GBA1 GBP1 GBP2 GDI2 GGA2 GGNBP2 GIMAP4 GJB2 GLG1 GLS GLUL GM2A GMFG GNAI2 GNAS GNB1 GNB2 GNS GOLGB1 GPNMB GPSM3 GPX1 GPX3 GPX4 GRB2 GRINA GRK2 GRN GSDMD GSN GSTK1 GSTO1 GSTP1 GTF3A GUK1 GYPC GZMK H1-10 H2AJ H3-3B HADHA HBA1 HBA2 HBB HCFC1R1 HCLS1 HCST HDLBP HERPUD1 HEXA HINT1 HK3 HM13 HMGA1 HMGB1 HMOX1 HNRNPA1 HNRNPA2B1 HNRNPA3 HNRNPAB HNRNPC HNRNPD HNRNPF HNRNPH1 HNRNPK HNRNPU HNRNPUL1 HNRNPUL2 HSP90AA1 HSP90AB1 HSP90B1 HSPA5 HSPA8 HSPA9 HSPB1 HSPD1 HSPG2 HTRA1 HUWE1 ICAM1 ICAM3 IER2 IFI16 IFI27 IFI27L2 IFI35 IFI6 IFITM2 IFITM3 IFNAR1 IFNGR1 IFNGR2 IGFBP4 IGFBP5 IGFBP7 IGLL1 IGLL5 IKZF3 IL10RA IL16 IL18 IL2RG IL32 IL6ST IL7R ILF3 ILK IMPDH2 INF2 INPP5D IQGAP1 IRAK1 IRF1 ISCU ISG15 ISG20 ISLR ITGAL ITGAV ITGAX ITGB2 ITGB5 ITGBL1 ITM2B ITPRIPL2 JAK3 JTB JUNB JUND KCNAB2 KCTD12 KCTD20 KDELR1 KDELR2 KIAA0930 KIF5B KLF2 KLF6 KPNB1 LAIR1 LAMB2 LAMP1 LAMTOR1 LAMTOR4 LAP3 LAPTM4A LAPTM5 LASP1 LCP1 LDHA LDHB LGALS1 LGALS3 LGALS3BP LGALS9 LGMN LILRB4 LIMD2 LITAF LMAN2 LMNA LMO4 LOXL2 LRP1 LRP10 LRPAP1 LRRFIP1 LSM4 LSM7 LSP1 LST1 LTA4H LTAP1 LTB LTBP2 LTBP3 LUC7L3 LUM LY6E LYL1 LYN LYZ MAF1 MAFB MAN1A2 MAN1B1 MANF MAP2K2 MAP3K12 MAP4 MAP7D1 MAPK3 MARCKS MARCO MBNL1 MCL1 MDH2 MDM4 MEF2A MEF2C METRNL METTL26 MFSD12 MGAT1 MGP MICAL1 MIDN MKNK2 MLEC MMP1 MMP14 MMP2 MMP3 MMP9 MOB1A MOB3A MOGS MORF4L1 MPEG1 MRC1 MRC2 MRFAP1 MRPL23 MRPL51 MRPS21 MS4A1 MS4A6A MSN MSR1 MT1X MT2A MTCH1 MTDH MVP MX1 MXD4 MXRA5 MXRA8 MYH9 MYL12A MYL12B MYL6 MYL9 MYO1C MZB1 MZT2A MZT2B N4BP2L2 NACA NACA2 NAGA NAGK NAGLU NAP1L1 NAPA NBEAL1 NBL1 NBR1 NCF1 NCF4 NCKAP1L NCOR2 NDFIP1 NDRG1 NDUFA1 NDUFA10 NDUFA11 NDUFA2 NDUFA3 NDUFA6 NDUFB1 NDUFB10 NDUFB11 NDUFB2 NDUFB7 NDUFB8 NDUFB9 NDUFS5 NDUFS6 NDUFV2 NEDD8 NENF NFE2L1 NFIC NFKB2 NFKBIA NFKBIE NHERF1 NHSL2 NINJ1 NKG7 NKTR NLRC5 NLRP2 NNMT NOMO2 NOP53 NOSIP NOTCH2 NOTCH3 NPC2 NPLOC4 NPM1 NR1H3 NRBP1 NUB1 NUCB1 NUCB2 NUCKS1 NUCLEOLIN NUDC NUDT3 NUMA1 NUPR1 OAZ1 OAZ2 OGA OGT OS9 OST4 OXA1L P4HB PABPC1 PABPC4 PAFAH1B2 PARK7 PARP12 PARP14 PBXIP1 PCBP2 PCOLCE PDCD4 PDGFRA PDIA3 PDIA4 PDIA6 PDPN PDXK PEA15 PEBP1 PFDN5 PFKL PFN1 PGF PGLS PHB2 PHLDB1 PHPT1 PICALM PIEZO1 PIGT PIK3CD PIM2 PKM PLA2G15 PLA2G2A PLA2G2D PLAAT4 PLAC9 PLAU PLD3 PLEC PLEK PLEKHA2 PLEKHJ1 PLEKHM2 PLEKHO1 PLEKHO2 PLIN3 PLOD1 PLTP PLVAP PLXDC2 PLXNB2 PLXND1 PMEPA1 PMP22 PNISR POLR1F POLR2A POLR2E POLR2G POLR2L POMP POU2AF1 POU2F2 PPDPF PPIA PPIB PPP1CA PPP1CC PPP1R16B PPP1R18 PPP1R9B PPP2R1A PPP6R1 PPT1 PRCP PRDX1 PRDX2 PRDX4 PRDX5 PRDX6 PREX1 PRG4 PRKACA PRKCB PRKCSH PRMT2 PRNP PRPF8 PRRC2C PRSS23 PSAP PSMA4 PSMB1 PSMB3 PSMB4 PSMB7 PSMB8 PSMB9 PSMC5 PSMD1 PSMD2 PSMD8 PSME1 PSME2 PTBP1 PTGDS PTGES3 PTMA PTMS PTOV1 PTP4A2 PTPN1 PTPN18 PTPN6 PTPRC PTPRS PTTG1IP PXN QKI RAB13 RAB1B RAB31 RAB34 RAB5C RAB7A RAB8A RABAC1 RAC1 RAC2 RAD23A RALY RAMP3 RAPGEF1 RASA4B RASAL3 RASSF2 RASSF4 RASSF5 RBIS RBM25 RBM3 RBM39 RBM5 REEP5 RELB RER1 RESF1 RGS10 RHOA RHOC RHOF RHOG RIOK3 RIPOR1 RNASE1 RNASET2 RNF130 RNF149 RNF187 RNF213 RNH1 ROMO1 RPL10 RPL10A RPL11 RPL12 RPL13 RPL13A RPL14 RPL15 RPL18 RPL18A RPL19 RPL21 RPL22 RPL23 RPL23A RPL24 RPL26 RPL27 RPL27A RPL28 RPL29 RPL3 RPL30 RPL31 RPL32 RPL34 RPL35 RPL35A RPL36 RPL36A RPL36AL RPL37 RPL37A RPL38 RPL39 RPL39L RPL4 RPL41 RPL5 RPL6 RPL7 RPL7A RPL8 RPL9 RPLP0 RPLP1 RPLP2 RPN1 RPN2 RPS10 RPS11 RPS12 RPS13 RPS14 RPS15 RPS15A RPS16 RPS17 RPS18 RPS19 RPS2 RPS20 RPS21 RPS23 RPS24 RPS25 RPS26 RPS27 RPS27A RPS27L RPS28 RPS29 RPS3 RPS3A RPS4X RPS5 RPS6 RPS7 RPS8 RPS9 RPSA RRBP1 RRP7A RSL1D1 RTF2 RTN3 RTN4 RTRAF S100A10 S100A11 S100A13 S100A4 S100A6 S100A8 S100A9 SAMHD1 SAR1A SASH3 SAT1 SBF1 SCAF11 SCAMP2 SCAND1 SCARA5 SCO2 SCUBE1 SDC1 SDC2 SDC3 SDF4 SEC11A SEC16A SEC61A1 SEC61B SEL1L3 SELENOM SELENON SELENOP SELENOW SELPLG SEMA3C SEMA4D SEMA5A SERF2 SERINC1 SERINC3 SERP1 SERPINA1 SERPINB1 SERPINB6 SERPINF1 SERPING1 SERPINH1 SF1 SF3B1 SF3B2 SFPQ SH3BGRL3 SHISA5 SIGLEC1 SIGLEC10 SIL1 SIRPA SIT1 SIVA1 SKP1 SLAMF7 SLAMF8 SLC15A3 SLC16A3 SLC25A6 SLC2A4RG SLC2A5 SLC35E2B SLC38A10 SLC38A2 SLC7A7 SLCO2B1 SLTM SMAP2 SMDT1 SMIM14 SNED1 SNRNP70 SNRPB SNRPD2 SNX17 SNX6 SOD1 SOD2 SOD3 SON SORBS3 SP100 SPAG9 SPARC SPARCL1 SPCS3 SPI1 SPIB SPNS1 SPOP SPP1 SPTBN1 SQOR SQSTM1 SREBF1 SRGN SRP14 SRRM1 SRRM2 SRSF11 SRSF2 SRSF3 SRSF5 SRSF9 SSBP4 SSR1 SSR2 SSR3 SSR4 SSU72 ST6GALNAC4 STAB1 STARD7 STAT1 STAT2 STEAP4 STING1 STOM SULF2 SULT1A1 SUMF2 SUN2 SURF4 SYF2 SYK SYNGR2 SYTL1 SZRD1 TAF10 TAGLN TAGLN2 TAP1 TAPBP TAX1BP1 TBC1D10C TBC1D2B TCF25 TCF4 TCF7 TCIRG1 TCN2 TECR TENT5A TENT5C TGFB1 TGFBI THBS4 THOC2 TIMD4 TIMM13 TIMP1 TIMP2 TIMP3 TIPIN TKT TLE5 TLN1 TM9SF3 TMA7 TMBIM1 TMBIM6 TMC6 TMED10 TMED2 TMED3 TMED9 TMEM167B TMEM176A TMEM176B TMEM205 TMEM214 TMEM219 TMEM230 TMEM258 TMEM259 TMEM59 TMSB10 TMSB4X TMT1A TNC TNFAIP2 TNFAIP6 TNFAIP8 TNFRSF14 TNFRSF1A TNFSF10 TNFSF13B TNIP1 TNS1 TNXB TOMM7 TPD52L2 TPI1 TPM3 TPM4 TPP1 TPR TPT1 TRABD TRAF3IP3 TRAM1 TRIM44 TRIOBP TRIR TRMT112 TSC22D3 TSPAN33 TSPAN4 TSPO TTC17 TTC3 TUBA1B TUBB TUFM TWF2 TXN2 TXNIP TXNL4A TYMP TYROBP UBA1 UBA52 UBA7 UBALD2 UBB UBC UBE2D3 UBE2G2 UBE2I UBE2L6 UBE2M UBE2Z UBL5 UBTF UBXN6 UCP2 UFD1 UNC93B1 UQCR11 UQCRB UQCRC1 UQCRH UQCRQ USF2 VAMP3 VAMP5 VAMP8 VASP VAT1 VCAM1 VCAN VCP VEGFB VIM VKORC1 VMP1 VOPP1 VPS13C VPS51 VSIG4 VSIR VWF WAC WARS1 WASF2 WBP2 WDR1 WDR45 WDR83OS WIPF1 WSB1 XAF1 XBP1 XRCC5 XRCC6 YBX1 YBX3 YPEL3 YWHAB YWHAE YWHAH YWHAQ YWHAZ YY1 ZBTB7A ZEB2 ZFAND5 ZFP36L1 ZFP36L2 ZFTRAF1 ZKSCAN1 ZMAT3 ZNF207 ZNF90 ZNHIT1 ZYX
